Paper: PMC8650334
Source: Rummagene, which extracts columns of genes from supplementary tables. Genes are given as human symbols even where the study used another organism, and not in the table's order.

Column: 12885_2021_9010_MOESM7_ESM.xlsx-Sheet1-Unnamed_0; 12885_2021_9010_MOESM7_ESM.xlsx-Sheet1-Unnamed_1
Caption: GO terminology annotations made through GSEA showed that genes coexpressed with eIF**4**  Additional file 7: Table S4. Enrichment analysis of eIF4E co-expression gene KEGG
Genes (626): ACVRL1, ADA, AICDA, AIRE, AMFR, AMH, ANAPC1, ANAPC10, ANAPC7, ANPEP, AR, ATF6, ATR, AURKA, AXIN1, B3GALT6, B3GAT3, B4GALT7, BAX, BIRC6, BLM, BMP2, BMP6, BRAF, BRCA1, BRCA2, BRIP1, BUB1, BUB1B, BUB3, C1D, C1QA, C1QB, C1QC, C1R, C1S, C2, C3, CADM3, CALM1, CANX, CASC3, CCL14, CCL16, CCL17, CCL19, CCL21, CCL22, CCL23, CCL25, CCL26, CCL27, CCL28, CCL5, CCNA2, CCNB1, CCNB2, CCND1, CCNE2, CCR10, CCR7, CD14, CD19, CD1A, CD1B, CD1C, CD1D, CD1E, CD2, CD22, CD27, CD276, CD33, CD34, CD37, CD3D, CD3E, CD4, CD40, CD40LG, CD5, CD58, CD59, CD6, CD7, CD70, CD79A, CD8B, CD99, CDC14A, CDC23, CDC25A, CDC25C, CDC27, CDC6, CDC7, CDH15, CDH3, CDH4, CDK1, CFB, CFD, CHPF, CHPF2, CHST12, CHST13, CHST14, CHST3, CHST7, CIITA, CLCF1, CLDN1, CLDN10, CLDN11, CLDN14, CLDN15, CLDN19, CLDN22, CLDN23, CLDN25, CLDN3, CLDN4, CLDN5, CLDN9, CNOT1, CNOT2, CNOT4, CNOT6, CNOT6L, CNOT8, CNTN2, CPEB2, CPEB4, CPSF2, CPSF6, CR2, CSF1, CSF1R, CSF2, CSF2RA, CSF2RB, CSTF1, CSTF2T, CSTF3, CTF1, CUL2, CUL3, CUL4B, CUL5, CX3CL1, CXCL1, CXCL14, CXCL16, CXCL2, CXCL3, CXCR3, CXCR5, CYFIP1, DBF4, DCP1A, DCP2, DDB2, DDX20, DDX6, DERL1, DHX36, DIS3, DIS3L, DNAJA1, DNAJA2, DNAJC10, DNAJC3, DSG1, DVL1, DVL2, DVL3, E2F5, EDAR, EDEM1, EDEM3, EIF1AX, EIF2AK2, EIF2AK3, EIF2AK4, EIF2S1, EIF3A, EIF3J, EIF4A3, EIF4E, EIF4G2, EIF4G3, EIF5, EME1, EP300, EPOR, ERCC4, ERCC8, ERLEC1, ESAM, ESPL1, ETF1, EXOSC9, FANCB, FANCD2, FANCF, FANCI, FANCM, FAU, FBXO5, FBXW11, FBXW7, FCER2, FIP1L1, FLT3LG, FMR1, FZD1, FZD2, FZD7, FZD8, FZD9, GADD45A, GADD45B, GADD45G, GDF10, GDF5, GDF7, GDF9, GEMIN5, GH1, GLG1, GLI1, GLI2, GNAI3, GP1BA, GSK3B, GSPT1, HBS1L, HERC3, HERC4, HLA-A, HLA-B, HLA-C, HLA-DMA, HLA-DMB, HLA-DOA, HLA-DOB, HLA-DPA1, HLA-DPB1, HLA-DQA2, HLA-DQB1, HLA-DRA, HLA-DRB1, HLA-DRB5, HLA-E, HLA-F, HLA-G, HSP90AA1, HSP90AB1, HSPA4L, HSPA8, HSPA9, HSPD1, HSPH1, HUWE1, ICAM1, ICAM2, ICAM3, IFNA10, IFNAR2, IFNE, IFNGR2, IGLL1, IKBKG, IL10RA, IL10RB, IL11, IL11RA, IL12A, IL12B, IL12RB1, IL15RA, IL16, IL17B, IL17D, IL17RC, IL17RE, IL18, IL18RAP, IL1R2, IL20RB, IL21R, IL22RA1, IL23A, IL25, IL27RA, IL2RG, IL32, IL34, IL3RA, IL4R, IL9R, INHBB, INHBE, ITCH, ITGA2B, ITGA5, ITGAL, ITGAM, ITGB2, ITGB7, ITGB8, ITPR1, JAK3, KIF7, KPNB1, KRAS, L1CAM, LCK, LEP, LIF, LMAN1, LRRC4B, LSM1, LTA, LTB, LTBR, MAD2L1, MADCAM1, MAN1A1, MAN1A2, MAP2K1, MAP3K14, MAPK1, MAPK14, MAPK8, MAPK9, MASP1, MBTPS2, MCM4, MDM2, MLH1, MPL, MPZ, MRPL11, MRPL14, MRPL16, MRPL2, MRPL23, MRPL24, MRPL28, MRPL34, MRPL4, MRPL9, MRPS12, MRPS18A, MRPS21, MRPS5, MS4A1, MSI2, NCAM1, NCBP1, NEDD4, NFE2L2, NGF, NGFR, NGLY1, NLGN2, NMD3, NODAL, NRXN2, NTNG1, NTNG2, NUDT21, NUP107, NUP153, NUP155, NUP160, NUP188, NUP205, NUP35, NUP37, NUP43, NUP50, NUP54, NUP98, NXT2, ORAI1, PABPC3, PAIP1, PALB2, PAN3, PAPOLA, PAPOLG, PCNA, PDCD1, PECAM1, PHAX, PIAS1, PIAS2, PIGR, PIK3CA, PIK3CB, PLAA, PNPT1, POLI, POLK, POP1, PPP1CB, PPP1CC, PPP2CA, PPP2R5C, PPP2R5E, PPP3CA, PPP3CB, PPP3R1, PRF1, PRKDC, PRMT5, PTCH2, RAD21, RAD23B, RAD51, RAD51C, RAF1, RAN, RANBP2, RB1, RBL1, RBL2, RCHY1, RELT, REV3L, RFXANK, RGPD3, RGPD4, RMI1, RNGTT, RNMT, RPL10, RPL10A, RPL11, RPL12, RPL13, RPL13A, RPL14, RPL18, RPL18A, RPL21, RPL24, RPL26, RPL27, RPL27A, RPL28, RPL29, RPL3, RPL31, RPL32, RPL35, RPL35A, RPL36, RPL36AL, RPL37, RPL37A, RPL4, RPL5, RPL7A, RPLP1, RPLP2, RPN2, RPP14, RPS10, RPS11, RPS12, RPS14, RPS15, RPS15A, RPS16, RPS17, RPS18, RPS19, RPS2, RPS20, RPS21, RPS25, RPS27A, RPS29, RPS3, RPS4X, RPS5, RPS6, RPS6KA6, RPS7, RPS8, RPS9, SAR1A, SAR1B, SDC1, SDC3, SEC23B, SEC24A, SEC24B, SEC24D, SEC31A, SEC61A2, SEC62, SEC63, SEH1L, SEL1L, SELPLG, SKIC3, SKIC8, SKP1, SLK, SMAD2, SMAD4, SMC1A, SMC3, SMG1, SMG7, SMN1, SMN2, SMO, SPCS3, SPN, SRP19, SRP54, SRP68, SRP72, SRP9, SRRM1, SSR1, STAG1, STAG2, STRAP, STT3B, SUMO1, SUMO2, SVIP, TAP2, TCF7, TCF7L1, TCF7L2, TGFB1, TGFB2, TGS1, THOC2, TNF, TNFRSF10B, TNFRSF10C, TNFRSF10D, TNFRSF12A, TNFRSF13B, TNFRSF13C, TNFRSF14, TNFRSF17, TNFRSF18, TNFRSF1A, TNFRSF1B, TNFRSF25, TNFRSF4, TNFRSF6B, TNFRSF8, TNFSF10, TNFSF12, TNFSF13, TNFSF14, TNFSF9, TOB1, TRAM1, TRIM32, TRIM37, TRIP12, TRNT1, TTK, UBA52, UBA6, UBE2A, UBE2D1, UBE2D3, UBE2E1, UBE2G1, UBE2H, UBE2K, UBE2N, UBE2NL, UBE2Q2, UBE2T, UBE2W, UBE2Z, UBE3A, UBE3B, UBE3C, UBQLN1, UBQLN2, UBR5, UGGT1, UGGT2, UPF2, USP1, VHL, VTCN1, WDR48, WEE1, WNT1, WNT10A, WNT10B, WNT11, WNT16, WNT2B, WNT5B, WNT6, WWP1, XBP1, XCL1, XCL2, XIAP, XPO1, XPO5, XPOT, XRN1, XRN2, YWHAB, YWHAG, YWHAQ, YWHAZ, ZAP70

Column: 12885_2021_9010_MOESM7_ESM.xlsx-Sheet1-Unnamed_6
Caption: GO terminology annotations made through GSEA showed that genes coexpressed with eIF**4**  Additional file 7: Table S4. Enrichment analysis of eIF4E co-expression gene KEGG
Genes (23): BCL6, CCR8, CD163, CD68, CD86, FOXP3, GATA3, HAVCR2, HLA-DPA1, HLA-DRA, IL10, IL21, ITGAM, MS4A4A, NRP1, PDCD1, PTGS2, STAT1, STAT3, STAT4, STAT5B, STAT6, VSIG4

Column: 12885_2021_9010_MOESM6_ESM.xlsx-Sheet1-Unnamed_0; 12885_2021_9010_MOESM6_ESM.xlsx-Sheet1-Unnamed_1
Caption: response and protein localization to the endoplasmic reticulum were inhibited (Fig. S2D, Supplementary Table **3**)  Additional file 6: Table S3. eIF4E co-expression gene GO_BP enrichment analysis
Genes (638): ABCE1, ACAD9, ACSL3, ACTR10, ACTR2, AGFG1, AHCTF1, AKAP9, ALMS1, ANAPC1, ANAPC10, ANAPC7, ANKRD17, ANKRD28, ANLN, AP1AR, AP1G1, APC, ARAP1, ARF3, ARFGEF2, ARHGDIA, ARL1, ARL8B, ARPP19, ASPM, ATAD5, ATF1, ATP9A, ATR, ATRX, ATXN2, AURKA, BACH1, BAIAP2L2, BARD1, BAZ1A, BCAR1, BECN1, BLM, BLZF1, BRCA1, BRCA2, BRCC3, BRIP1, BTC, BTRC, BUB1, BUB1B, BUB3, CALM1, CAMK1, CAPN10, CAPN2, CAPZA1, CAPZA2, CASC3, CCDC91, CCNA2, CCNB1, CCNB2, CCNB3, CCND1, CCNE2, CCNG2, CCNI, CCNJ, CCT2, CCT5, CCT6A, CCT8, CDC14A, CDC23, CDC25A, CDC25C, CDC27, CDC40, CDC42, CDC42BPG, CDC6, CDC7, CDC73, CDK1, CDK13, CDK2, CDKN3, CENPA, CENPE, CENPF, CENPQ, CEP135, CEP152, CEP192, CEP290, CEP55, CEP76, CEP78, CEP97, CHMP2B, CHMP4B, CHMP4C, CHMP5, CIAO1, CIT, CKAP5, CLASP1, CLASP2, CLSPN, CLTC, CNOT1, CNOT10, CNOT2, CNOT4, CNOT6, CNOT6L, CNOT8, CNST, COG3, COG5, COG6, COPB1, CPSF2, CPSF6, CRADD, CSF1R, CSNK2A1, CTAGE1, CTCF, CUL2, CUL3, CUL4A, CUL4B, CUL5, DACH1, DAPK3, DBF4, DCLRE1A, DCP2, DCTN4, DCTN5, DDHD1, DDHD2, DDRGK1, DDX1, DDX3X, DHFR, DHX36, DHX9, DLGAP5, DNA2, DNM1L, DSCC1, DTL, DTNBP1, DYNC1I2, DYNC1LI1, DYNC1LI2, DYNLL2, DYRK1B, E2F6, E2F7, E2F8, ECD, ECSIT, ECT2, EHD1, EHD2, EIF4A3, EIF4E, EME1, ENY2, EP300, EPS8, ERCC1, ERCC4, ERGIC1, ERGIC2, ESCO1, ESCO2, ESPL1, ETAA1, EXD2, EXO1, EXOC1, EXOC2, EXOC5, EXOC6, EXOC6B, EYA3, FANCB, FANCD2, FANCM, FBXO5, FBXW11, FBXW7, FES, FIGNL1, FIP1L1, FLNA, FLOT1, FLT3LG, FMR1, FOXM1, FOXRED1, FYTTD1, G3BP2, GCC2, GDAP1, GEN1, GIGYF2, GINS1, GINS2, GLE1, GMFG, GOLGA4, GOLGA5, GOLGB1, GOLPH3, GOSR1, GOSR2, GPSM2, GSN, GSPT1, GTPBP4, HAUS2, HAUS3, HAUS6, HCLS1, HECW2, HELQ, HJURP, HMMR, HNRNPA2B1, HNRNPA3, HNRNPU, HRAS, HSP90AA1, HTT, ID2, IER3IP1, IL4R, ING2, INO80, INSIG1, INSRR, ITGB1, KHDRBS1, KIF11, KIF13A, KIF14, KIF15, KIF18A, KIF20B, KIF23, KIF2A, KIF3A, KIF3B, KIF4A, KIF4B, KLHL12, KNTC1, KPNB1, LATS1, LIG3, LIG4, LMAN1, LRPPRC, LYPLA1, MACROH2A1, MAD2L1, MAP2K4, MAP9, MAPRE1, MASTL, MCFD2, MCM10, MCM3AP, MCM4, MCM6, MCM8, MDM2, MELK, MICALL2, MINK1, MIS12, MKI67, MLH1, MLH3, MNAT1, MND1, MON2, MORF4L1, MSH2, MSH3, MSH6, MTA3, MTBP, MTFR1, MYBL1, MYH9, MYO1B, NAA50, NAE1, NAF1, NAPG, NBAS, NBN, NCAPD3, NCAPG, NCAPH, NCBP1, NCOA6, NDC80, NDUFA11, NDUFA13, NDUFAF3, NDUFB11, NDUFB7, NDUFB8, NDUFS6, NDUFS7, NDUFS8, NDUFV1, NEDD1, NEK2, NIPBL, NMD3, NPM1, NSF, NSMCE2, NUCKS1, NUP107, NUP153, NUP155, NUP160, NUP188, NUP205, NUP35, NUP37, NUP43, NUP50, NUP54, NUP98, NUSAP1, NXT2, OIP5, OPA1, OS9, PAFAH1B1, PALB2, PARP11, PARVB, PARVG, PAXIP1, PBX1, PCNA, PDCD6IP, PDIA2, PDLIM4, PDS5A, PDS5B, PHAX, PHF8, PHIP, PHPT1, PIAS1, PITPNB, PKD2, PLEKHO1, PLK4, PLRG1, PMM1, PNPT1, POLA1, POLD3, POLE2, POLE3, POLI, POLK, POLQ, POLR2D, PPAT, PPM1D, PPP1R15A, PPP2CA, PPP3CA, PPP4R2, PPP6C, PRC1, PRIM1, PRKAR1A, PRKCI, PRKDC, PRMT5, PSMD14, PSME3, PTEN, PTK2B, PTK7, PUM2, PURA, RAB10, RAB11A, RAB14, RAB19, RAB1A, RAB2A, RAB33B, RAB6A, RACGAP1, RAD1, RAD17, RAD18, RAD21, RAD50, RAD51, RAD51AP1, RAD51C, RAD54B, RAN, RANBP2, RAPGEF3, RB1, RBBP4, RBBP6, RBL1, RBL2, RBM26, RBM27, REV3L, RFC1, RFC3, RFC5, RFWD3, RHOA, RHOBTB2, RHOD, RIF1, RINT1, RIOK2, RMI1, RNF138, RNF139, RNF168, RNF169, RP2, RPL10, RPL10A, RPL11, RPL12, RPL13, RPL13A, RPL14, RPL18, RPL18A, RPL24, RPL26, RPL27, RPL27A, RPL28, RPL29, RPL3, RPL31, RPL32, RPL35, RPL35A, RPL36, RPL37, RPL37A, RPL5, RPL7A, RPLP1, RPLP2, RPS10, RPS11, RPS12, RPS14, RPS15, RPS15A, RPS16, RPS17, RPS18, RPS19, RPS2, RPS20, RPS21, RPS25, RPS3, RPS4X, RPS5, RPS6, RPS6KB1, RPS8, RPS9, RRM1, RRM2, RRM2B, S1PR2, SACK1D, SAMHD1, SAR1A, SAR1B, SBNO2, SCAMP1, SCFD1, SCGB3A1, SDAD1, SEC16A, SEC16B, SEC22C, SEC23B, SEC23IP, SEC24A, SEC24B, SEC24D, SEC31A, SEH1L, SET, SETD2, SETX, SGTA, SHC1, SIDT1, SIN3A, SKA1, SKA2, SKA3, SKP1, SLBP, SLC25A46, SLU7, SMARCAD1, SMC1A, SMC2, SMC3, SMC4, SMC5, SMCHD1, SMG1, SMG7, SNAP23, SNX2, SPAG5, SPAST, SPC25, SPIRE1, SRPK1, SRRM1, SSB, STAG1, STAG2, STIL, STX17, SUMO1, SUPT16H, TAF1L, TAF2, TAOK1, TBC1D14, TDP2, TERF1, TEX19, TGFB1, THOC2, TIMELESS, TIPIN, TLK2, TMED10, TMED2, TMED5, TMED7-TICAM2, TMEM135, TMOD3, TNFAIP1, TNFSF14, TOM1L1, TOP1, TOP2A, TOP2B, TOPBP1, TP53BP1, TPX2, TRAPPC10, TRAPPC6B, TRAPPC9, TRIAP1, TRIM23, TRIP12, TRIP13, TRPM2, TRPV4, TTK, TTL, TUBGCP4, TUBGCP5, TYMS, UBA52, UBE2B, UBE2D1, UBE2E1, UBE2N, UBE2V2, UBR2, UBR5, UBXN2B, UPF2, USO1, USP16, USP37, USP47, USP9X, VAMP7, VAPA, VAPB, VCP, VPS13A, VPS13C, VPS35, VPS4B, WDHD1, WDR48, WEE1, WNT1, XPO1, XPO5, XPOT, XRCC2, XRCC5, YIPF5, YTHDC1, YWHAG, YY1, ZFAND2B, ZMPSTE24, ZNF207, ZNHIT6, ZRANB3, ZWINT

Column: 12885_2021_9010_MOESM9_ESM.xlsx-Sheet1-Label
Caption: coexpressed with eIF4E was constructed based on the RegNetwork database (Fig. S3B, Supplementary Table **6**)  Additional file 9: Table S6. eIF4E co-expression TF-miRNA network
Genes (1293): ABCE1, ABHD8, ABI3, ACAA1, ACADVL, ACAP3, ACBD5, ACCS, ACSL3, ACTR2, ADAM10, ADAT3, ADNP, ADNP2, AFF1, AFF4, AFTPH, AGAP3, AGER, AGFG1, AGGF1, AGRN, AHDC1, AIP, AKAP11, AKNA, ALDH16A1, ALKBH4, ALKBH6, ALS2CL, AMDHD2, AMMECR1L, AMN, AMT, ANAPC1, ANAPC10, ANGPTL6, ANKRD13C, ANKRD17, ANKRD40, ANKRD46, ANKRD53, ANKZF1, ANO8, AP1AR, AP1G1, AP1M1, AP2M1, AP3M1, AP4E1, APBA3, APC, API5, APOE, APOOL, APPBP2, ARAP1, ARF6, ARFGEF1, ARFGEF2, ARFIP1, ARFRP1, ARHGAP11A, ARHGAP22, ARHGAP4, ARHGEF1, ARID2, ARK2N, ARL2, ARL5A, ARL6IP1, ARL6IP4, ARL8B, ARLN, ARMC1, ARMC5, ARPP19, ARRDC2, ARSA, ARVCF, ASB2, ASIP, ASPRV1, ASPSCR1, ATAD1, ATAD2, ATAD3A, ATAD3B, ATP2A2, ATP6V1A, ATP6V1C1, ATP6V1H, ATXN10, ATXN7L3B, AURKAIP1, AVPI1, AXIN1, AZI2, B3GAT3, B4GALT7, B9D2, BACC1, BAD, BAG4, BANP, BATF3, BAX, BBC3, BBS7, BCAR1, BCL7C, BCLAF1, BDP1, BIN1, BIRC6, BLTP3A, BOLA1, BPTF, BRCA2, BRMS1, BTBD10, BTBD2, BZW1, C11orf58, C16orf86, C17orf107, C1QTNF1, C1RL, C1orf35, C2orf69, C4orf46, C5orf22, C6orf47, C8G, C8orf58, CAB39, CAMK1, CAMKK1, CAND1, CAND2, CANX, CAPG, CAPN10, CAPN3, CAPN7, CAPZA2, CARD9, CASP3, CASP6, CBLL1, CBR3, CBR4, CBX5, CC2D1A, CCAR1, CCDC107, CCDC12, CCDC124, CCDC47, CCDC61, CCDC85B, CCDC88B, CCDC9, CCDC92, CCHCR1, CCM2, CCNA2, CCNE2, CCNG2, CCNI, CCR10, CCS, CCT2, CD2AP, CD79B, CDC23, CDC27, CDC34, CDC37, CDC42EP5, CDK10, CDK11B, CDK17, CDK3, CDKN1C, CDKN2AIP, CDS1, CEBPD, CENATAC, CENPB, CENPE, CENPT, CEP135, CEP97, CFP, CHCHD10, CHD1, CHLSN, CHMP5, CHPF, CHRNE, CHTF18, CHUK, CIC, CIMAP1B, CISD2, CKAP2, CLCN3, CLDN15, CLEC11A, CLEC18A, CLINT1, CLK2, CLOCK, CLTB, CLTC, CNN2, CNOT6, CNOT6L, CNPY3, CNPY4, COL11A2, COL16A1, COL18A1, COL6A2, COMMD10, COMMD8, COPE, COQ2, CORO7, COTL1, COX4I1, CPEB4, CPNE3, CPSF2, CPSF6, CREB1, CRELD2, CROCC, CRTC1, CRTC2, CS, CSK, CSNK1A1, CSNK1G1, CSNK1G2, CSPP1, CTCF, CTDP1, CTDSPL2, CTU1, CTU2, CUL2, CUL3, CXXC1, CYB5R4, CYP11A1, D2HGDH, DAAM1, DAPK3, DCAF13, DCAF16, DCAF17, DCAF7, DCK, DCST2, DCTN4, DCUN1D4, DDA1, DDTL, DDX21, DDX3X, DDX49, DEF6, DENND4A, DENR, DERL1, DEXI, DGKZ, DHX34, DHX9, DNAJB14, DNAJC10, DNAJC4, DNTTIP1, DOHH, DPP7, DPP8, DRAP1, DTX2, DUS3L, DUSP22, DUSP23, DVL1, DVL2, E2F5, E4F1, EAF1, EBAG9, ECHDC2, ECSIT, EDF1, EEA1, EFEMP2, EFHD2, EFNA1, EFNA4, EFNB1, EFR3A, EGFL7, EGFL8, EHBP1L1, EHD1, EIF1AX, EIF3J, EIF3K, EIF4E, EIF4G2, EIF5, ELF2, ELL, ELN, EMILIN1, EML3, ENOPH1, EPN1, EPS8L2, ERCC1, ERCC4, ERCC8, ERF, ESF1, ESRRA, ETF1, ETFDH, EXD3, EXOC1, EXOC3L2, EXOC5, EXOSC9, FADS3, FAF2, FAM120A, FAM156A, FAM167B, FAM177A1, FAM181B, FAM193B, FAM199X, FAM20C, FAM3A, FAM50A, FAM89B, FANCM, FASTK, FAU, FBXL12, FBXL15, FBXL5, FBXL8, FBXO46, FBXW11, FBXW5, FCHSD1, FEM1B, FES, FHIP1B, FHIP2B, FHL3, FIP1L1, FIS1, FKBP8, FLT3LG, FNIP1, FRS3, FSCN1, FUBP3, FUT7, FXYD1, FXYD5, FXYD7, FZR1, G2E3, G3BP2, GAB1, GABPB1, GALNT2, GAPVD1, GAS2L1, GAS6, GDF5, GEMIN5, GET4, GGN, GHRL, GIGYF1, GIPC1, GJC2, GLO1, GMFB, GMIP, GNA13, GNAI2, GNL1, GNPDA2, GNRH1, GNRHR, GOLM2, GOSR1, GPKOW, GPN2, GPN3, GPR132, GPR150, GPR35, GPS2, GPSM1, GPX1, GRPEL2, GSK3B, GSPT1, GSTP1, GTF3C4, GUF1, GUK1, GZF1, HAAO, HAT1, HAUS3, HAUS7, HCFC1R1, HDAC5, HDAC7, HEATR3, HELQ, HELZ, HES4, HGS, HIC1, HIPK1, HLA-F, HLX, HMGXB4, HNRNPF, HNRNPK, HNRNPR, HOMER3, HOOK1, HPS1, HRCT1, HSD11B1L, HSF4, HSP90AA1, HSPA13, HSPA4L, HSPA8, HSPA9, HSPB2, HSPD1, HSPH1, HYAL2, IBTK, ICAM2, ID1, IDI1, IER2, IFFO1, IGFBP6, IKBKE, IKBKG, IL34, INF2, INO80B, INO80E, INPP5K, INTS1, INTS15, INTS6, IPO11, IPO7, IRF2BP1, IRF3, ITCH, ITGA7, ITIH4, ITM2C, JAG2, JDP2, JKAMP, JOSD2, JUN, JUNB, KCNAB3, KCNIP4, KCNN4, KCTD11, KEAP1, KIAA0232, KIAA0586, KIAA1143, KIAA2013, KICS2, KIF17, KIF2A, KIF5B, KIFC3, KLC4, KLF16, KLHDC3, KLHDC4, KLHL27, KPNB1, KRAS, KRI1, KRR1, LAMB3, LARP7, LAT, LCAT, LCORL, LEMD3, LENG1, LENG9, LEO1, LGI4, LHPP, LIME1, LIMK1, LIMS2, LIN37, LIN54, LMAN1, LMBRD2, LMNA, LNX2, LOC728392, LOC728743, LRCH4, LRFN4, LRP3, LRPPRC, LRRC58, LRWD1, LSM7, LSP1, LTB, LTBP4, LTC4S, LYL1, LYPLA1, LYSMD3, LZTS2, MAD1L1, MAD2L1, MAMDC4, MAN2C1, MAP1LC3A, MAP1S, MAP2K7, MAP3K11, MAP3K14, MAP3K6, MAP4K1, MAP4K3, MAP7D1, MAP9, MAPK1, MAPK11, MAPK8IP3, MAPKAPK5, MARS2, MARVELD2, MATR3, MBLAC1, MBLAC2, MBTD1, MC1R, MDM2, MED1, MED11, MED13, MED14, MED15, MED25, MED26, MED28, MEF2B, MEGF6, METAP1, METTL2B, MFGE8, MFSD8, MGAT1, MGMT, MIB1, MIB2, MICALL2, MIER2, MIER3, MIIP, MINK1, MMADHC, MMP23B, MNT, MOB2, MON1A, MPG, MPRIP, MPST, MRPL1, MRPL4, MRPL42, MRPL54, MSH3, MSRA, MTA1, MTDH, MTFR1, MTMR6, MTNAP1, MUS81, MUTYH, MVP, MXD4, MYL9, MYO9B, NAA15, NAA25, NAALADL1, NAGPA, NBN, NCAPH2, NCBP1, NCKAP1, NCOA2, NCOA3, NDFIP1, NDOR1, NDUFB7, NDUFS1, NDUFS7, NDUFV1, NECAP1, NEDD1, NEK1, NEURL2, NF1, NFKB2, NFKBIB, NFKBID, NFKBIL1, NIPBL, NIT1, NLN, NLRX1, NMB, NOAZFP, NOC3L, NOD1, NOL11, NOSIP, NOXA1, NPEPL1, NPEPPS, NPFF, NPM2, NR1H2, NRGN, NSF, NTHL1, NUBPL, NUDC, NUDT14, NUDT22, NUDT4, NUDT9, NUFIP2, NUMBL, NUP155, OAF, OCIAD1, OGFOD2, OGFR, OSBPL5, OSGIN2, OTUD5, OTUD6B, OXR1, OXT, P2RY11, PACRGL, PACS2, PACSIN3, PAICS, PAIP2, PANK3, PAPOLA, PAQR3, PARG, PBXIP1, PCBP4, PDCD6IP, PDE12, PDHX, PDIK1L, PDLIM2, PDLIM4, PDLIM7, PDZK1IP1, PEX1, PEX14, PEX16, PGF, PGGT1B, PGRMC2, PHAX, PHC2, PHF20L1, PHKB, PHKG1, PHLDB1, PHYHIP, PIGW, PIGZ, PIK3R4, PIKFYVE, PIN1, PIP4K2C, PIP5K1C, PKD1, PKN1, PKN3, PLA2G12A, PLCB3, PLCD1, PLD2, PLD3, PLEKHA4, PLEKHF1, PLEKHF2, PLEKHG5, PLEKHM2, PLK4, PLOD3, PMF1, PML, PNKP, PNMA3, PNMA6A, POC1B, POFUT2, POLD1, POLM, POLR1B, POLR2B, POLR3GL, POMC, PORCN, POU6F1, PPA2, PPAT, PPID, PPM1A, PPM1B, PPM1F, PPM1M, PPOX, PPP1CC, PPP1R12C, PPP1R13L, PPP1R14A, PPP1R15A, PPP1R3G, PPP2CA, PPP4R2, PPTC7, PQBP1, PRAM1, PRDM10, PRDM4, PRDX3, PREPL, PRKAR1A, PRKCSH, PRKD2, PRKDC, PRKRIP1, PRLR, PRMT3, PRPF40A, PRR14, PRR5, PRRC1, PRSS27, PRSS36, PRSS53, PSMB10, PSMC6, PSMD1, PSMD11, PSME3, PSMG4, PSTPIP1, PTGER1, PTGES3, PTGIR, PTK2, PTK2B, PTP4A1, PTP4A3, PTPN11, PTPN13, PTPRCAP, PTRH1, PUM2, PUS1, PUS7L, PVRIG, PWWP2B, PYCR2, QTRT1, RAB10, RAB11B, RAB13, RAB14, RAB18, RAB21, RAB2A, RAB3IL1, RAB4B, RAB5A, RABAC1, RAD17, RAD21, RAD23B, RAD50, RAD54B, RALGAPA1, RALY, RANBP2, RANBP3, RANBP9, RASAL3, RASGRP2, RASIP1, RASSF1, RASSF7, RB1CC1, RBCK1, RBM10, RBM12, RBM12B, RBM18, RBM42, RBM45, RBM47, RC3H2, RCHY1, RCOR1, RDH5, RELB, RENBP, REST, REXO1, RFC1, RFK, RFX1, RFXANK, RGMA, RGS14, RGS19, RHOG, RHOT2, RIF1, RILP, RIMOC1, RIN3, RING1, RLIG1, RLIM, RMI1, RMND5A, RNASEH2C, RNASET2, RNF111, RNF139, RNF14, RNF141, RNF4, RNF41, RNH1, RNPEPL1, ROBO3, RPL11, RPL13, RPL18, RPL18A, RPL28, RPL36, RPP21, RPRD1A, RPS15, RPS19, RPS19BP1, RPS6KA4, RRAD, RRAS, RRBP1, RRM2B, RRN3, RTN4R, S1PR4, SAFB, SAFB2, SAMD12, SAR1B, SCAF1, SCAMP1, SCAND1, SCARA3, SCARB2, SCARF1, SCFD2, SCN1B, SCNM1, SCO2, SCOC, SCT, SCYL1, SCYL2, SDAD1, SDF4, SDHAF1, SEC23B, SEC23IP, SEC24A, SEC24B, SEC31A, SEMA5B, SENP1, SEPSECS, SERINC3, SERTAD1, SET, SETD1A, SETD7, SF3A2, SH2D3C, SH3GL1, SHKBP1, SIN3B, SIPA1, SIRT2, SIRT6, SIVA1, SIX5, SLAIN2, SLC10A7, SLC12A4, SLC12A9, SLC16A11, SLC16A8, SLC25A17, SLC25A28, SLC25A32, SLC25A37, SLC25A46, SLC25A6, SLC27A1, SLC30A5, SLC30A6, SLC30A9, SLC35A3, SLC35F5, SLC38A10, SLC39A13, SLC39A9, SLC43A2, SLFNL1, SMAD1, SMAD5, SMAD6, SMARCA5, SMTN, SNAPC4, SNRNP70, SNX13, SNX25, SNX4, SOCS4, SOCS6, SON, SORBS3, SORD, SOX18, SP3, SPAG1, SPAG9, SPATA24, SPCS3, SPEG, SPHK1, SPI1, SPNS2, SPOPL, SPPL2A, SPPL2B, SPSB2, SPTLC1, SPTY2D1, SQLE, SRF, SRFBP1, SRP54, SRRT, SSBP4, ST3GAL1, STAB1, STAG2, STAU2, STBD1, STEAP3, STK3, STOML1, STRBP, STRN3, STT3B, STX10, STX1B, STX4, STX5, STXBP3, SUDS3, SUN2, SUPT16H, SUPT5H, SURF2, SURF6, SYNJ2BP, TAF13, TAF1B, TAF1C, TAF2, TAF6L, TAMALIN, TAOK1, TARDBP, TAX1BP3, TBC1D10C, TBC1D15, TBC1D17, TBC1D22A, TBCB, TBK1, TBL3, TBXA2R, TCEA1, TCEA2, TCF7L1, TCIRG1, TDG, TDRD10, TECPR1, TELO2, TERF1, TET2, TFAM, TFPT, TGFB1I1, THAP3, THAP5, THAP6, THAP8, THAP9, THBS3, THOC6, TIMM44, TINAGL1, TJAP1, TLK1, TM9SF3, TMBIM6, TMED1, TMED2, TMED5, TMEM102, TMEM120A, TMEM131, TMEM184C, TMEM192, TMEM204, TMEM209, TMEM33, TMEM39B, TMEM44, TMEM59L, TMEM68, TMEM86B, TMEM91, TMPO, TMUB1, TMX1, TNFRSF14, TNFRSF25, TNFRSF4, TNFRSF6B, TNFSF12, TNIP1, TNK2, TNKS2, TNNC1, TNNI2, TNPO1, TOB1, TOM1, TOP1, TOP2A, TOP2B, TOP3B, TP53I13, TPD52, TPM2, TRADD, TRAM1, TRAPPC1, TRAPPC5, TRIM11, TRIM33, TRIM37, TRIM46, TRIOBP, TRIP10, TRIP12, TRIP6, TRMT2A, TRMT61A, TRNT1, TRPM7, TSC22D4, TSLIG3C, TSN, TSPAN4, TSPAN5, TSPO, TSSC4, TTC22, TUBA8, TUBB6, TWF1, TWF2, TXNRD1, TYK2, TYMP, TYW2, U2AF1L4, UBA6, UBE2D3, UBE2H, UBE2K, UBE2N, UBE2V2, UBE2Z, UBE3A, UBFD1, UBQLN1, UBR3, UBR5, UBTD1, UBXN1, UBXN11, UBXN2B, UBXN4, UBXN6, URGCP, USE1, USF1, USF2, USHBP1, USO1, USP12, USP14, USP37, USP38, USP46, USP47, USP53, USP7, USP9X, UTP18, UTP20, UTP23, UTP3, VBP1, VCPIP1, VDAC1, VEGFB, VEZT, VHL, VMAC, VMO1, VPS26A, VPS35, VWA1, WAS, WDFY3, WDHD1, WDR13, WDR18, WDR36, WDR44, WDR7, WDR74, WDR81, WDR86, WHR1, WNT10A, WNT11, WRAP53, WWP1, XAB2, XIAP, XKR8, XPO1, XPOT, XRCC1, XRCC5, XRN2, YIPF2, YIPF6, YJU2B, YME1L1, YPEL3, YPEL4, YTHDC1, YTHDC2, YTHDF3, YWHAB, YWHAG, YWHAZ, YY1, ZBTB10, ZBTB11, ZBTB22, ZBTB45, ZBTB47, ZBTB48, ZBTB6, ZC3H15, ZDHHC8, ZFAND2B, ZFP91, ZFPL1, ZFR, ZGLP1, ZGPAT, ZHX1, ZNF121, ZNF205, ZNF207, ZNF212, ZNF217, ZNF219, ZNF24, ZNF276, ZNF296, ZNF335, ZNF367, ZNF408, ZNF428, ZNF468, ZNF513, ZNF524, ZNF525, ZNF526, ZNF562, ZNF574, ZNF579, ZNF593, ZNF598, ZNF628, ZNF638, ZNF653, ZNF668, ZNF688, ZNF765, ZNF775, ZNF789, ZNF837, ZNHIT1, ZRANB3, ZRSR2, ZXDB, ZYX

Column: 12885_2021_Article_9010.nxml--Description
Caption: eIF4E expression and specific cell subsets, including CD8+ T cells, B cells, monocytes, TAMs, M**1**  Correlation analysis between eIF4E and relate genes and markers of immune cells in TIMERCorCD8 + T cellCD8BT cell (general)CD3ECD2B cellCD79AMonocyteCD115(CSF1R)TAMCD68IL10M1 MacrophageIRF5COX2(PTGS2)M2 MacrophageVSIG4MS4A4ANeutrophilsCD11b(ITGAM)CCR7Natural killer cellKIR2DL3KIR2DL4KIR3DL1KIR3DL2KIR3DL3KIR2DS4Dendritic cellHLA-DQB1HLA-DRAHLA-DPA1BCDA-1(CD1C)BCDA-4(NRP1)CD11c(ITGAX)Th1STAT4STAT1IFN-γ (IFNG)TNF-α (TNF)Th2STAT6STAT5AIL13TfhIL21Th17IL17ATregCCR8STAT5BTGFβ (TGFB1)T cell exhaustionCTLA4LAG3TIM-3(HAVCR2)GZMB
Genes (32): CCR7, CCR8, CD2, CD3E, CD68, CD79A, CD8B, CTLA4, GZMB, HLA-DPA1, HLA-DQB1, HLA-DRA, IL10, IL13, IL17A, IL21, IRF5, KIR2DL3, KIR2DL4, KIR2DS4, KIR3DL1, KIR3DL2, KIR3DL3, LAG3, MS4A4A, STAT1, STAT4, STAT5A, STAT5B, STAT6, STIM1, VSIG4
